Paper: PMC1557674 (part 4 of 4)
Gene lists read by software from the paper's tables and supplementary files (Rummagene). Names were converted to human gene symbols, whatever the organism studied; row order is not kept.

Column: 1471-2105-7-290-S3.xls-Blad1-Unnamed_20
Genes (249): AADAC, ACOX2, ADH1C, ADRB3, AGR2, AGTR1, AIM2, AKAP11, ALCAM, ALDH7A1, ALDH8A1, ALOX15, ALOX15B, AMT, ANXA3, AP5Z1, AREG, ATF3, ATP10B, BBOF1, BCAS1, BCL6B, BHLHE40, BMAL1, BMP7, BNC1, BPIFB1, BRAP, BTC, C10orf95, C4BPB, C7, CA5B, CA8, CABP1, CAMK4, CAND2, CCN2, CD200, CD36, CD48, CDHR1, CDKL2, CELA2A, CELA3B, CFLAR, CFTR, CHEK2, CHMP1B, CHRNB3, CLCA4, CLDN11, CLDN4, CLUL1, COL12A1, COL17A1, COPE, CP, CPA2, CRYM, CTAG2, CUX2, CXCL1, CYP11B1, CYP1A1, CYP1B1, CYP2C19, CYP2J2, CYP4B1, DAPP1, DEFB1, DEGS1, DHRS9, DNAH7, DNAH9, DNMBP, DNMT3B, DPF2, DPP10, DPP4, DRD1, DRG2, EGFL6, EGR3, EIF2AK2, ENPP2, EOMES, EPHA2, EPHA3, EPS8, ETS2, F10, F2RL1, F3, FANCA, FCGBP, FCHO1, FDFT1, FGR, FLNC, FMO2, FOSB, FRZB, FTO, FZD7, GABRE, GABRG2, GCNT3, GLDC, GPNMB, GPR18, GPRC5C, GRB14, GRWD1, GSTA2, GSTA3, GUCA2A, HCRT, HDAC11, HGF, HOXD13, HPGD, HS3ST1, HTR2A, HTR3A, IARS1, IFI44L, IGFBP3, IKZF4, IL19, IRAG2, KCNJ16, KCNK10, KCNK13, KCNQ2, KIAA0513, KIF14, KIF21A, KLF6, KLHL5, KLK6, KLK7, KRT1, KRT4, LGI1, LILRB2, LIMD1, LUC7L3, MAP3K8, MAP3K9, MCL1, MMP10, MPP2, MPPED1, MST1R, MUC13, NAALADL1, NELL2, NFE2, NOVA2, NR3C2, NR4A2, NRN1, OGN, ORC1, ORM1, OSBP, OSBPL8, PCDH20, PCLO, PGR, PHYHIPL, PIM1, PKN2, PLCD4, PMAIP1, PNLIP, PNLIPRP2, PPP4R1, PRKCD, PRTN3, PSCA, PSPC1, PTN, PVALB, RAG2, RARRES1, RASL12, RBMS2, RDH11, RETREG2, RGS1, RGS11, RGS12, RGS2, RGS5, RHOB, RHOG, RND3, RPE65, SCD, SELENOP, SELL, SEMA5B, SERPINB2, SGCE, SLC12A9, SLC16A1, SLC16A6, SLC1A1, SLC1A7, SLC22A4, SLC27A2, SLC2A4RG, SLC38A1, SLC4A4, SLC6A11, SLC7A5, SMAD1, SMAD9, SMG1, SNAP91, SNRNP200, SPATA22, SPOCK3, STYX, SYNDIG1, TAF2, TBK1, TCF15, TCN1, TEAD2, TFF1, TGM2, TLR3, TMPRSS15, TXK, UCP1, UPK1A, UTY, WASF2, WNT5B, ZFPL1, ZGPAT, ZNF177, ZNF493, ZNF71, ZP2, ZSWIM8

Column: 1471-2105-7-290-S3.xls-Blad1-Unnamed_21
Genes (186): A2M, AADAC, ABHD3, ADAMTS3, ADH7, AEBP2, AFAP1, AGXT, AKR1C1, ANXA3, ANXA8, ASS1, BCAP31, BMP7, CALB1, CCND1, CD247, CD3E, CD69, CD81, CD9, CDH1, CELF2, CLCA4, CLDN4, CNN1, COXFA4L3, CRISP3, CRNN, CROT, CSTA, CTSL, CTSV, CUL4B, CX3CL1, CXCL13, CYP2S1, CYP4F3, CYP4F8, DDX17, DEFA5, DGCR6L, DIP2C, EDIL3, EHBP1, EIF1AY, EMP1, EOMES, EPS8, ERBB2, ETS2, FAAH, FABP4, FEM1A, FYCO1, FZD7, GALNT12, GJA1, GLA, GNG11, GPNMB, GPX2, GRB7, GSTA2, HES1, HLA-DQA1, HLA-DQA2, HP, HTRA1, IARS1, ID2, IDH1, IFI44, IFI44L, IGFBP7, IL13RA2, IRAG2, IRS2, ITGB3, ITM2B, KCNS3, KLF6, KLK10, KLK7, KRT13, KRT24, KRT4, KYNU, LAMA4, LGALS3, LTBP1, MAGED4, MATN1, MBNL2, ME1, MFRP, MLLT11, MMP1, MMP7, MPPED2, MTM1, MTMR1, MUC7, MYH8, NEK3, NHERF1, NMB, NOX5, NQO1, NTRK2, NUCLEOLIN, OAT, OSGEP, PDLIM3, PDZK1, PFN2, PGAP3, PGD, PINK1, PITX1, PKIB, PMAIP1, PPL, PRDX1, PRKX, PTGR1, PTGS2, PTN, PTPRC, RARRES1, RASGRF1, RGS2, RGS5, RHOC, RP2, RPS4Y1, S100A12, S100A4, SC5D, SCPEP1, SEMA3C, SEMA3E, SEMA4C, SERPINB5, SH3YL1, SLC12A8, SLC16A1, SLC7A11, SLC7A8, SNCA, SPAG6, SPOCK3, SPRR3, SQLE, STRAP, TAF13, TALDO1, TBC1D12, TCAP, TDRD3, TM4SF1, TMPRSS11D, TMPRSS15, TNFRSF14, TPST1, TRIM2, TRIM38, TRIM9, TSPAN5, TSPAN7, TXN, TXNRD1, UBD, UPK1A, UPK1B, USP38, VBP1, VIM, VLDLR, VSNL1, VTN, WDR37, WIF1, WNT5A, ZDHHC13, ZNF345

Column: 1471-2105-7-290-S3.xls-Blad1-Unnamed_22
Genes (78): ABCB10, ACADM, ALDH2, ALOX15B, BARX2, BCL3, BMP7, BNC1, CCNG2, CDC14A, CDYL, CHRNB3, CLCA2, COXFA4L3, CUL3, CYP1B1, CYP26A1, DCK, DEGS1, DEK, DSG3, ECHDC1, ECT2, ERMP1, FABP4, FAM120A, GABRE, GADD45A, GOLGA4, GRHL3, HPGD, HPRT1, IMPA2, KCNH7, KCNK1, KIF20B, KLF5, LGR4, LRBA, LYPLA1, MAD2L1, MT1E, MTREX, MYC, MYH10, NARS1, NCK1, NELL2, NRG1, OAT, PBK, PCNA, PDCD10, PEG10, PNMA1, PRPSAP2, PTPRZ1, RAB4B, RAD21, RBM3, RBMX, S100A12, SDHD, SEMA3C, SERPINB2, SERPINB3, SERPINB5, SLC16A1, SLC25A24, SLC35A3, SLC39A6, ST3GAL4, TDP2, TRIM7, USP14, VRK1, VSNL1, WDR37

Column: 1471-2105-7-290-S3.xls-Blad1-Unnamed_23
Genes (143): ABCA1, ACLY, ALDH7A1, ALOX15B, ARHGEF2, ATP23, ATP2B1, B4GALT4, BAG3, BET1, BMP7, BNC1, BTC, C9, CCL26, CCNG1, CD69, CENPF, CHST2, CKS2, COL17A1, CROT, CXCL1, CYP2C19, DPP4, DPYSL3, DRC4, ECT2, ENOX2, ERMP1, ETS2, F5, FAABTP, FAM13A, FCGR1A, FGB, FGF13, FGFBP1, FXYD1, GAL, GEM, GPC3, GSDME, GSTA3, GTF2H3, H1-2, HERC5, HLA-DQA1, HLTF, HMGB1, HMMR, HPCA, IFI27, IFI44, IFI44L, IFI6, IL19, IL1B, IL36G, IL6R, ILF3, ISG15, ISG20, ITGA2, ITGAE, KIAA0040, KLK10, KLK8, LAMA3, LAP3, LRBA, LSS, LYN, MAGED4, MAOB, MAP2, MAP3K10, MEOX1, MERTK, MSH6, MX1, MX2, NDC80, NDUFB5, NMU, NOX5, NQO1, NUCB2, OAS1, OGDHL, OIP5, OPHN1, P4HA1, PGK1, PHLDA1, PI16, PLAAT3, PLAAT4, POLR3H, PPP1CB, PRKAR2B, PRKCI, RARRES1, RBM3, RFC4, RNF13, RNF7, S100A12, S100A2, S100P, SAPCD2, SCNN1B, SCPEP1, SELE, SEMA3E, SERPINB2, SERPINI1, SFRP4, SH3YL1, SLC15A1, SLC16A5, SLC33A1, SLC38A1, SLC66A3, SLC6A12, SMPDL3A, SMTN, SP110, SPINK7, SPTBN4, STAG2, TBC1D4, TCEAL9, TCF15, TFPI2, TMSB4X, TRIM22, TRIM7, UGCG, VAV3, VRK2, VTN, YES1

Column: 1471-2105-7-290-S3.xls-Blad1-Unnamed_24
Genes (196): ABCB11, ACBD6, ADGRD1, AFF3, AGXT, AKAP12, ALCAM, ALDH9A1, ANOS1, ANXA1, ANXA3, ANXA9, AREG, ATP2B1, BAIAP2, BCAT1, BECN1, BICD2, BMAL1, BMP4, C1S, C4A, CALB1, CAV1, CBR3, CCL19, CCL22, CCN6, CCNA1, CD33, CD99, CDC25A, CDH1, CES1, CHD2, CHST2, CLCC1, CNN1, COL15A1, COL17A1, COMT, COX6C, COXFA4L3, CREG1, CSF2RB, CTSV, CXCL12, CXCL6, CXCL8, CYP4F3, DIP2C, DKK1, DNAH5, DPYSL3, DSG1, DUSP4, EAF1, EFNA3, EIF5B, ELF3, EPB41L5, ERBB2, ERO1A, EWSR1, F3, FABP1, FAM13A, FANCA, FGFBP1, FKBP5, FOXA3, FOXF1, FST, G0S2, GALNT3, GLIPR1, GNLY, HSPA1A, HSPB3, IGFBP3, IGSF1, IKZF1, IL6, KANK1, KCNK10, KCNQ3, KDSR, KIF13A, KRT6C, LAIR1, LRP1B, LRP6, LRRC8C, LTBR, LUM, MAL2, MALL, MAOB, MAP2, MAP3K8, MATN2, MED13, MGST1, MGST2, MGST3, MLLT11, MMP1, MMP7, MSMB, MSMO1, MT1F, MTFR1, MUC2, MUC7, N4BP1, NFASC, NIBAN1, NIPSNAP2, NIT2, NKRF, NPR3, NPTX1, NR0B1, NRAS, NRCAM, NRG1, NUP43, OGDHL, OLFM1, OSTF1, OXSR1, PGD, PJA1, PLA2G4A, PRDX4, PRKX, PTHLH, PTPRK, PYCR1, RAB3A, REPIN1, RGS20, RHOB, RNF13, RRAD, RUNX3, SDC4, SELENOP, SEMA4C, SERPINB2, SERPINB5, SERPINE1, SERPINE2, SLC20A2, SLC2A3, SLC30A2, SLC9A3, SLITRK5, SMAD1, SMTN, SPART, ST8SIA4, STAG2, STARD3, STK4, STRADA, TAC1, TCAP, TDRD3, TFPI, TFPI2, TGFA, THBS1, TLE1, TLR1, TM4SF1, TOP1, TPMT, TPST1, TREM2, TRIM45, TRIP4, TSC22D3, TSPAN3, TSPAN7, TUBA4A, TXNL4A, UBE3C, UCHL1, UPK1B, URB1, VEGFC, VWA8, WIF1, ZNF2, ZNF83

Column: 1471-2105-7-290-S3.xls-Blad1-Unnamed_25
Genes (118): ADH7, AIFM2, AKAP12, AKR1B1, AKR1C1, ALOX15B, BARX2, BCHE, BPIFB1, CAND2, CAV1, CBR3, CD24, CDH1, CES1, COL17A1, CREG1, CROT, CSTA, CTSC, CXCL13, CXCL3, CXCL8, CYP4B1, CYP4F3, DKK1, DNAJC2, DRD5, DSG3, EIF1B, ELF3, EPHA2, F3, FADS1, FANCA, FCGBP, FOS, FTL, GAL, GALNT12, GALNT3, GCLC, GCLM, GLA, GPX2, GREB1, GSTM3, HCAR2, HHEX, HLA-DQA2, HMOX1, IARS1, IER3, IL36G, IL6, INPP1, KLK6, KLK7, KRT13, KRT15, KRT19, KRT7, KYNU, LGR4, LRP8, LRRTM2, MAFG, MAGEA6, MAP1B, MATK, ME1, MGST1, MLLT11, MMP10, MMP7, MUC7, MYH10, NMB, NMU, NQO1, NRCAM, NTRK2, PFN2, PGD, PIP, PLA2R1, PLOD2, PNMA1, PRKAR2B, PRSS12, PTGR1, PTHLH, RGS20, RHOB, ROBO1, SEMA4C, SERPINB2, SH3YL1, SLC1A1, SLC2A4RG, SMOC2, SPINT2, SPOCK3, TACSTD2, TDP2, TFEC, THOC1, TKT, TPST1, TRPA1, TSPAN7, TXNL1, TXNRD1, UCHL1, USP14, VAV3, WNT5A, ZSCAN10

Column: 1471-2105-7-290-S3.xls-Blad1-Unnamed_26
Genes (24): APOBEC3A, ASS1, CCN6, CKS2, DIP2C, FGF19, H1-2, HTATIP2, KCNQ3, MMP12, MSMB, MUC7, OSM, PCLAF, PNPLA4, PRICKLE3, PSAT1, PTTG1, RARRES1, S100P, SCD, SERPINB3, ZNF426, ZNF580

Column: 1471-2105-7-290-S3.xls-Blad1-Unnamed_27
Genes (234): ABCA1, ACTN1, ACY1, ADAM12, ADRM1, AHNAK, AKR1C1, ALDH1A3, ALOX15B, ANGPTL4, ANXA2, ANXA5, ANXA8, AREG, ASAH1, BCHE, BCL2A1, BECN1, BMP7, BNC1, BTC, C2CD5, CAV1, CCNA1, CCNB1, CCNF, CD3E, CD59, CDA, CDC25A, CDKN1B, CELF2, CELSR1, CHST1, CLCA4, CLDN7, COL17A1, COL4A6, COL5A2, COL7A1, COPS6, CPN2, CREB5, CSMD1, CTH, CTNNAL1, CTSC, CTSL, CTSV, CXCL1, CXCL13, CXCL3, CXCL8, CYB5A, CYP24A1, DBI, DCK, DKK1, DLK1, DLX5, DRAP1, DRP2, ECI2, ENPP2, EPB41L4B, ERO1A, ESD, F2RL1, F3, FABP4, FGF19, FGFBP1, FHL2, FST, FSTL3, G0S2, GAS2, GLIPR1, GMPR, GNAI1, GPC3, GPNMB, GPRC5C, GSDME, H1-2, H2AC18, H3-3A, HCAR2, HCAR3, HEXB, HMGN3, HPGD, HSD17B1, HSPA4, ID2, IDI1, IER3, IFT88, IGFBP6, IL1B, IL1RN, IL20RA, IL24, IL36G, IL5, IL6, ITGA3, ITGA6, ITGBL1, ITPRID2, KLF10, KRT24, KYNU, LAMA3, LAMB3, LAMC2, LBR, LDHA, LGALS1, LMO4, LOXL2, LRRC8B, LRRC8C, LTBP1, MAL2, MAP2, MAP3K9, MMP1, MMP10, MS4A6A, MT1E, MT1F, MT1X, MTAP, MTSS1, MYDGF, MYO1B, MYO6, NARS1, NCOA1, NEK7, NFE2, NGEF, NMU, NOS1AP, NRG1, NSG1, NT5E, OBP2B, OPHN1, OSM, P3H1, PCOLCE2, PDLIM1, PDPN, PGF, PHLDA1, PJA1, PLA2G3, PLK2, PLOD2, POSTN, PTGR1, PTGS2, PTHLH, PTPRC, PTPRH, PYGL, RAB31, RASGRP1, REEP6, REPIN1, RGS1, RGS5, RHOD, RPS4Y1, S100A12, S100A2, SACS, SAPCD2, SCD, SDC4, SEMA4C, SERPINB1, SERPINE1, SERPINE2, SERPINH1, SFRP4, SH3YL1, SLC11A2, SLC1A1, SLC22A4, SLC38A2, SLC7A5, SLCO2B1, SLIRP, SMAD1, SMOC2, SMS, SNCB, SRPX, STOM, SYNGR3, TAF9, TALDO1, TCF21, TCN1, TFPI2, TGFA, THBS1, TM7SF3, TMEM8B, TMSB10, TNC, TNS4, TPTE, TRANK1, TRIM2, TSPY1, UBD, UGGT2, UPK1B, UTP14A, VEGFC, WDR41, WDR91, XRCC4, ZFPL1, ZNF2, ZNF580, ZNF74, ZNF83, ZSCAN32, ZSCAN5A

Column: 1471-2105-7-290-S3.xls-Blad1-Unnamed_28
Genes (381): ACTN1, ADAM15, ADGRL2, ADH1B, ADH1C, AGTR1, AGTR2, AIF1, AIM2, AMY2B, ANGPT2, AOAH, APC2, APCDD1, APOA2, APOC1, APOD, AQP9, ARAP2, ARFGAP1, ARID3B, ASPN, ATAD3A, ATF5, ATP8A1, ATRN, BAGE, BAMBI, BCAR3, BCAS2, BCHE, BPIFB1, BTG1, BTK, C1QB, C5, C5AR1, C7, C9, CARD10, CCL18, CCL19, CCL21, CCL26, CCL8, CCNA1, CCND1, CCNL2, CCR2, CCR7, CD163, CD2, CD209, CD34, CD3D, CD3G, CD48, CD53, CD5L, CD74, CD8A, CDC14A, CDC25A, CDC42EP2, CDH19, CDH7, CDH9, CDKL2, CEACAM7, CELSR3, CES1, CHGA, CHRNA2, CLCA4, CLDN11, CNN1, COL4A2, COL9A1, CORIN, CORO1C, CPAMD8, CPE, CPNE3, CPT2, CSF1R, CSMD1, CST1, CTSH, CTSV, CTSZ, CUL1, CUX2, CX3CR1, CXCL10, CXCL12, CXCL8, CXCL9, CYBB, CYFIP2, CYP26A1, CYTIP, DAPP1, DAZ2, DAZL, DEFA5, DEFB1, DES, DIP2C, DLX5, DNAJC5, DOK4, DPF2, ECEL1, EGF, EMB, EMP1, ENPP2, EPB41, EPOR, EPS8, EPS8L1, EPYC, ESPL1, F13B, F2R, FABP5, FAM216A, FAS, FBP1, FCRLA, FEZF2, FGL2, FGR, FKBP1B, FLI1, FLT3, FMO2, FPR2, FZD1, FZD7, GABRD, GATA3, GFI1, GLRX, GNG11, GNG12, GNG7, GPR171, GPR183, GPR34, GPR37, GPSM3, GRHL3, GRM5, H1-2, H2BC5, HCAR2, HCST, HDAC10, HGD, HGF, HHIP, HLA-DMA, HLA-DQA2, HLA-DQB1, HLA-DRB1, HMOX1, HNF1B, HOXA7, HOXD13, HSD17B6, HSPA14, HSPA1A, HTATIP2, HTR3A, HYOU1, IDI1, IGF2BP2, IGSF1, IGSF6, IKZF1, IL17A, IL19, IL2, IL24, IL6, IL9R, IRF3, IRF8, ITGB2, ITGB7, ITIH4, JUN, KCNAB2, KCNQ5, KCNS1, KCTD15, KIF20B, KLF10, KLRB1, KMO, KRT33B, KRT4, KYNU, L3MBTL3, LAIR1, LAMA2, LAP3, LAPTM5, LCK, LCP2, LGALS12, LHX1, LIG3, LILRB2, LMO4, LMOD1, LPL, LPXN, LRP4, LTBP1, MAGEA2, MAPRE2, MATK, MDM4, MED23, MERTK, MGST1, MMP10, MMP13, MNDA, MOGAT2, MPPED1, MRC1, MS4A6A, MT1E, MUC7, MYBL1, MYBPC3, MYL11, NCF2, NEK3, NIBAN2, NID1, NKG7, NKIRAS2, NME8, NOTCH4, NPY5R, NR2F1, NR3C2, NUP188, OGDHL, OLFM4, ORM1, OSM, P2RX6, P2RY10, PARVA, PCDH17, PCDH8, PCDHB4, PCK2, PDGFB, PDK2, PDZK1, PDZRN3, PGAP3, PGR, PIP, PIP5K1B, PITX3, PKD2, PLCD4, PLCG2, PLCL2, PLK2, POLDIP3, POLH, POU1F1, PPFIBP2, PRF1, PRH1, PSMA3, PSTPIP1, PTPN11, PTPRC, PTPRD, PTX3, RAB18, RAB4B, RAB8B, RAC2, RANBP10, RASSF2, RBMY1A1, RDH11, RGS13, RGS18, RGS5, RHOH, RTN1, RXRB, SASH3, SCGN, SCRG1, SELE, SELL, SEMA5B, SERPINA5, SERPINE1, SERPINE2, SGTB, SH2D1A, SH3GL2, SLC13A4, SLC16A6, SLC1A7, SLC22A11, SLC25A13, SLC25A16, SLC27A2, SLC28A2, SLC2A2, SLC2A3, SLC31A2, SLC5A11, SLC5A6, SLN, SMAD5, SPARCL1, SPATA22, SPOCK3, SPRR3, STARD3, STK17B, SULT1E1, SYCP2, SYNDIG1, TAC3, TACSTD2, TARP, TBC1D14, TBL1X, TCL1A, TFEC, TFF1, TFF3, TGFA, TGM3, TLR2, TLR8, TM4SF1, TMLHE, TMPRSS11D, TNFSF11, TNKS, TP53, TP53I11, TPCN2, TRAT1, TRIM69, TRPC4, TSPAN32, TSPY1, TSPYL5, TTC9, TXK, UPK1B, USP9Y, VAV1, VAV3, VGLL4, WDR37, WDR45B, WDR5B, WDR77, ZDHHC11, ZNF2, ZNF518A, ZNF83

Column: 1471-2105-7-290-S3.xls-Blad1-Unnamed_29
Genes (14): BAIAP2, CROT, DRC4, GADD45A, HSPB3, KANK2, LMO7, LRCH4, MAP3K8, MMP10, POLR3G, SMPDL3A, UPK1B, USP9Y

Column: 1471-2105-7-290-S3.xls-Blad1-Unnamed_30
Genes (282): ACADM, ACLY, ADAMTS1, ADH5, ALDH1A1, ALDH1A3, ALDH2, ALOX15B, ANP32E, ANXA5, ANXA8, AP4S1, ARFGAP1, ARHGEF2, ARL6IP5, ASAH1, ASS1, ATF2, ATP1B3, ATP2B1, ATP5MJ, B4GALT4, BACH1, BCAR3, BCKDHB, BCL3, BDH2, BICD2, BID, BLMH, BMI1, BMP7, BPIFB1, CA6, CALB1, CAMK4, CBX8, CCNG2, CEACAM7, CHST2, CKLF, CLCA4, CLDN4, CLEC2B, COL10A1, COMMD3, COXFA4L3, CPM, CPVL, CRABP2, CRHR1, CRISP3, CRMP1, CRNN, CROT, CSMD1, CSTB, CTNNAL1, CTSV, CXCL11, CYP26A1, CYP2C18, CYP2E1, CYP2J2, DEFB1, DHRS3, DIXDC1, DLK1, DLL1, DNAJA4, DNAJB11, DSG1, DSG2, DUSP14, ECI2, EIF1AY, ELF3, ELOVL5, EPB41L4B, EPHA2, ERMP1, EYA2, F3, F5, FABP5, FBXL5, FBXO8, FCGR1A, FGF13, FOXA1, FST, FUBP3, FURIN, FZD7, G0S2, GABRP, GALE, GALNT12, GJA1, GLS, GNA13, GNAI1, GORASP2, GPC3, GPX2, GRHL3, GSTO1, GZMK, H2AZ1, HADH, HBP1, HCAR2, HES1, HEY1, HLTF, HMGB2, HNRNPD, HNRNPDL, HPCA, HPGD, HSPA13, HSPA5, HSPB8, IER3, IFI16, IFI44, IFITM3, INPP4B, ITPRID2, JARID2, KCNK1, KCNS3, KIF20B, KIF21A, KLHL2, KLK10, KRT13, KRT15, KRT24, KRT4, KRT6A, KRT6C, KYAT3, LIMA1, LIN7C, LMO2, LPP, LRCH4, LRP1, LTA4H, LY75, MAGEA6, MAP2, MAP3K8, MARCHF6, MATN3, MBNL1, MEGF9, MEIS1, MEOX1, MERTK, MFN1, MGST2, MIA2, MMP1, MMP12, MPZL2, MSMB, MT1E, MTRR, MTSS1, MUC1, MYD88, NCK1, NEDD4L, NEFH, NELL2, NET1, NID1, NMU, NPR3, NPTX2, NR3C2, NR4A2, NTSR1, OAT, P2RY10, PDCD4, PDCD6, PDLIM1, PDPN, PDZK1IP1, PDZRN3, PGD, PGM1, PI15, PLA2G3, PLAAT3, PLEKHJ1, POLB, PPFIA1, PRTN3, PTGIR, PTK7, PTP4A1, PTPN6, PXDN, RCBTB2, RFC4, RIN2, RIOX2, RND3, RPA2, RPS4Y1, S100A12, S100A9, S100P, SAA1, SAA2, SAP30, SAPCD2, SC5D, SCEL, SCRN2, SDC2, SDCBP, SELENOP, SEMA4C, SERPINB2, SERPINI1, SETX, SH3YL1, SHOX2, SKAP2, SKIL, SLBP, SLC16A1, SLC1A1, SLC22A11, SLC25A22, SLC43A3, SLC7A8, SLPI, SPAG9, SPART, SPATA22, ST3GAL4, SUPT7L, SYPL1, TACSTD2, TANK, TCAP, TCN1, TDRD3, TIMP3, TKT, TM4SF1, TM7SF3, TNFRSF10B, TNNT3, TOP3A, TRIM9, TSHB, TSPAN6, TUSC3, UBE2G1, UBOX5, UPK1B, URB1, USP9Y, UTY, VLDLR, VPS26C, VTN, VWA5A, XPA, XPC, ZDHHC11, ZDHHC13, ZNF518A, ZNF83, ZSCAN10

Column: 1471-2105-7-290-S3.xls-Blad1-Unnamed_31
Genes (242): ACLY, ACTN1, ADAMTS3, ADGRL2, ALDH1A3, ANXA1, ANXA3, ANXA8, APOL1, AREG, ARHGAP32, ARL6IP5, ARNT, ATP10B, ATP6V0E1, ATP6V1D, B4GALT6, BARX2, BCAR3, BICD2, BNIP3L, BPIFB1, CCNB1, CD24, CD3E, CD69, CD82, CDA, CDH19, CDH3, CEACAM5, CEACAM7, CEBPB, CES1, CHRNA5, CHRNB3, CHST2, CLCA2, CLDN15, CLDN7, CLEC2B, CLPX, CLTB, CNR2, COL7A1, COXFA4L3, CRABP2, CRISP3, CRNN, CRY1, CRYAB, CSTA, CSTB, CTSC, CTSL, CTSV, CXCL8, CYB5R1, DEFB1, DHRS9, DNAJA4, DNAJC12, DNMT1, DSC2, DSG1, DSG3, DUSP14, ECT2, EFHD2, EHF, ELF5, EPB41L4B, EPHA2, EPS8, EPS8L1, ERO1A, F3, FABP5, FAM107A, FCGR1A, FGFBP1, FOXA1, GATB, GCNT3, GCSH, GEM, GJA1, GMPR, GNG12, GRB10, GRHL3, H2AJ, H2AZ1, HBG2, HIF1A, HLA-DQA2, HMGA2, HMGCS2, HSPB8, ID1, IFI27, IFI44, IFI44L, IFI6, IL13RA1, IL1R1, IL1RN, IL20RA, IL36G, IL6, INPP4B, IRF7, ISG15, ITPRID2, JUP, KANK1, KIF17, KLK10, KLK11, KLK5, KLK6, KLK7, KLK8, KRT1, KRT2, KRT6A, KRT6C, LAMTOR5, LBR, LYPD3, MAD2L1, MAL2, MALL, MAP2, MAPK8, ME1, MEIS1, MGST1, MPZL2, MSMO1, MVK, MX1, MX2, MYO1B, NALF2, NDEL1, NDRG1, NEDD9, NSG1, NT5E, OAS1, OIP5, PANX1, PBK, PCNA, PDLIM3, PDZK1IP1, PGBD3, PI3, PIK3R3, PLA2G3, PLK2, PNPLA4, POSTN, PPARD, PPIF, PRKAR2B, PRSS3, PRSS8, PSPC1, PTGR1, PTGS2, PTN, PYGL, RAB18, RAB38, RASGRP1, RBM6, RBP2, RFC4, RFC5, RGS20, RHCG, ROBO1, S100A12, S100A2, S100A7, S100A9, S100P, S1PR3, SAA1, SAMD9, SC5D, SCEL, SCG2, SELE, SEMA3E, SERPINB1, SERPINB2, SERPINB3, SERPINB5, SERPINI1, SHOX2, SLC1A1, SLC20A1, SLC2A4RG, SLC31A2, SLC6A14, SLF1, SLPI, SMAD1, SMOC2, SPINK7, SPRR2A, SPRR3, SQLE, SRSF7, SSPN, STMN1, SULT2B1, SYCP2, TACSTD2, TAF13, TCN1, TGFA, TGM3, TJP2, TLR2, TMEM8B, TMPRSS11D, TSPAN5, TUBA4A, TXN, UBD, UGCG, UPP1, VIM, VPS4B, WASL, ZNF551, ZNF562, ZNF83

Column: 1471-2105-7-290-S3.xls-Blad1-Unnamed_32
Genes (53): AGR2, ALDH1A1, BCAS1, BCL3, BPIFB1, CAMK1G, CD3E, CEACAM1, CLCA4, CLDN10, CP, CRISP3, CXCL13, CXCL8, CYP1B1, DAZ2, DEFB1, DSG2, FCGBP, GABRP, HERPUD1, HOXB13, HP, HPS3, HSPA4, IFI44, IRAG2, KRT4, MGST1, MMP7, MSMB, MT1E, MUC1, MUC7, PIGR, PIM2, PIP, PLEKHS1, POLB, POLR3F, PRH1, RARRES1, SCD, SLC17A7, SQLE, TCN1, TFF3, TMC5, TRIM2, UBD, UPK1B, WDR37, WFDC2

Column: 1471-2105-7-290-S3.xls-Blad1-Unnamed_33
Genes (328): A2M, ACP3, ACTN1, ADAMTS1, ADAR, ADGRF5, ADGRG2, ADGRL2, ADGRL4, AGR2, AIM2, AKAP12, ALDH1A1, ALDH8A1, ALOX15B, ANGPT2, ANLN, ANXA1, ANXA3, ANXA8, APCDD1, APOD, APOL1, ARAP2, ARCN1, ARL6IP5, BAMBI, BARX2, BCAR3, BCAS1, BCL3, BCL9, BMP4, BNC1, BPIFB1, BTC, C1QA, CAND2, CASQ2, CBR1, CBX8, CCL19, CCN1, CCNA1, CD200, CDA, CDC25C, CDH1, CDH19, CEACAM1, CEACAM7, CEBPB, CELF2, CELSR1, CES1, CHST2, CLASP1, CLCA2, CLDN11, CLDN7, CLEC2B, CLMP, CLPS, COL15A1, COL17A1, COL1A1, COL27A1, COL4A5, COL4A6, COL7A1, COL8A1, CPE, CRNN, CSTB, CTSA, CTSC, CTSV, CTSZ, CXCL1, CXCL12, CYP1B1, CYP4F11, DAZ2, DDC, DEFB1, DHRS9, DLK1, DLL1, DMTN, DNAJC15, DNMBP, DSG1, DSG2, DSG3, DST, EGR3, EMP1, ENPP2, EOMES, ERBB2, ESRRG, FABP4, FABP5, FAM216A, FANCA, FBN1, FEZ1, FGFBP1, FGFR1, FLNB, FMO3, FNTA, FRAT2, FRZB, FSTL3, FXYD3, FYN, FZD7, GABRE, GALNT3, GAP43, GARRE1, GCNT3, GDF15, GJA1, GJA4, GJA5, GNAI1, GNG11, GPC3, GPM6B, GPNMB, GPR183, GPR84, GRB7, GSDME, GSPT2, GSTA4, HCAR3, HHEX, HLA-DQA1, HLA-DQA2, HPGD, HSD17B6, HSPB3, HSPB8, HTATIP2, HTR3A, ID4, IFIT2, IGFBP7, IL13RA2, IL1RN, IL20RA, IL6R, IRAG2, IRF8, IRS2, ITGA6, ITGBL1, ITIH5, ITM2B, ITPRID2, JAG1, KCNK1, KCNS1, KCNS3, KDR, KIAA0930, KL, KLK10, KLK6, KLK7, KMT5B, KRT1, KRT13, KRT4, KYNU, LAMA2, LAMA3, LAMB3, LAMC2, LAMP2, LAPTM5, LDHA, LDLRAD4, LIMA1, LIN7A, LMO3, LMO4, LMO7, LTBP1, MAGI3, MAP3K8, MAP4K4, MAPK7, MARCHF3, MATCAP2, MATN2, MBNL1, MED23, MERTK, MGP, MIEN1, MMP10, MMP13, MMRN1, MPPED2, MRPS22, MSMB, MTAP, MTSS1, MUC1, MYB, MYBBP1A, MYEF2, MYO5B, NAALADL1, NDRG1, NEK7, NELL2, NME5, NOTCH4, NPTX2, NR4A2, NRG1, NSG1, NSMAF, OIP5, PAH, PAIP1, PCDH17, PCNA, PDE4B, PDE4C, PDIA2, PDK4, PDLIM1, PDPN, PENK, PHEX, PHYHIPL, PI3, PIP5K1B, PLA2G3, PLCB1, PLCL1, POLH, PPL, PRKAR2B, PRKD1, PRNP, PRSS3, PRXL2A, PSMA3, PTGFRN, PTGR1, PTHLH, PTPRK, PTPRZ1, PYGL, PYGM, RAMP1, RASL12, RBFOX1, REPIN1, RGS1, RGS11, RGS20, RGS5, RHAG, RHCG, RIN2, SCEL, SEMA4C, SEMA5B, SERPINB3, SERPINB5, SERPINE1, SHOX2, SLC2A4RG, SLC66A3, SLC6A11, SLC7A11, SLC7A5, SLC7A8, SMAD5, SPA17, SPARCL1, SPOCK3, SPRED2, SPRR2A, SPRR3, SQLE, STARD3, SULT1E1, TBC1D14, TBX2, TEX264, TFEC, TFPI, TGM2, TGM3, TIMP3, TMC5, TMPRSS11D, TNC, TNFRSF21, TNS4, TOP1, TP53I11, TP63, TPBG, TPST1, TREM2, TRIM9, TSPAN5, TSPAN9, TUBA4A, UBOX5, UCHL1, UPK1B, VAV3, VEGFC, VWF, YWHAZ, ZNF256, ZNF334

Column: 1471-2105-7-290.nxml--Gene
Caption: clusters with enriched GO categories, QTC1 with a corrected EASE score of 1.7 × 10-**3**  Correlations between component A values and the median expression levels of QTC gene clusters1C3C9C7C16C15C14C12C13C1C2C6C8C10C11
Genes (36): ADM, AIF1L, AQP1, AREG, ARHGAP5, CAVIN2, CD200, CD36, CD52, CLIP3, CPVL, DPPA4, EGR1, FAM171A1, FCER2, GABBR1, GOPC, GPC4, HOXA4, HTRA3, IGSF9, IL1R2, KLF12, LPAR6, LY86, MEIS1, NKX3-1, PPBP, PRG2, ROBO3, SCHIP1, SERPING1, SH2D1A, TACSTD2, TRH, ZNF521

Column: 1471-2105-7-290.nxml--Gene_1
Genes (37): ADM, AREG, ARHGAP5, BHLHE41, CAVIN2, CD200, CD36, CD52, CLIP3, COBLL1, CPVL, CXCL3, DPPA4, DSG2, EGR1, EIF5A, FAM171A1, GABRB3, GPC4, HTRA3, KLF12, LIN7A, MEIS1, MMP9, NBL1, NKX3-1, PPBP, PRG2, SCN2A, SERPINB2, SERPING1, SH2D1A, SPRY2, TACSTD2, TNF, TNFRSF19, UGT2B7

Column: 1471-2105-7-290.nxml--Gene_2
Genes (36): AIF1L, AQP1, CCDC50, CD200, CD34, CD36, CLIP4, CPVL, DPPA4, FCER2, GABBR1, GOPC, GUCY1A1, HBG1, HOXA4, IL1B, KYNU, LGALS2, LPAR6, LSP1, LY86, ME1, MEIS1, NKX3-1, PALM2AKAP2, ROBO3, S100A12, S100A8, SCHIP1, SERPING1, SH2D1A, TNFAIP6, TPSB2, TRH, UNC13B, ZNF521

Column: 1471-2105-7-290.nxml--Unnamed_0
Genes (8): C12orf57, C2, C3, C6, C7, C9, PLAC8, SUPT20H
